Paper: PMC8206047
Gene lists read by software from the paper's tables and supplementary files (Rummagene). Names were converted to human gene symbols, whatever the organism studied; row order is not kept.

Column: 414_2020_Article_2480.nxml--Gene
Caption: Genotyping was performed on an allele-specific SNPtype Assay which was applied on a 19**2**  Selected association results with all associations at p < 0.05ADRB2EDN1ADRA1BARRB1LPAR1ADRB1HTR1ATNFAEDNRALIPC
Genes (10): ARRB1, ADRA1B, EDNRA, TNF, EDN1, LPAR1, ADRB1, HTR1A, LIPC, ADRB2
